Source: Rummagene, which extracts columns of genes from supplementary tables. Genes are given as human symbols even where the study used another organism, and not in the table's order.

Genes (5): BCL2 CCNB1 CYP19A1 SOX15 SRD5A1
Column: 13048_2025_Article_1866.nxml-Table_3-Target

Paper: PMC12625448
